Source: Rummagene, which extracts columns of genes from supplementary tables. Genes are given as human symbols even where the study used another organism, and not in the table's order.

Genes (6): WFDC2, TTR, SPP1, CKB, TF, VEGFA
Column: CAM4-14-e71224.nxml-TABLE_1-Biomarker

Paper: PMC12421415
